Gene lists read by software from the paper's tables and supplementary files (Rummagene). Names were converted to human gene symbols, whatever the organism studied; row order is not kept.

Genes (43): BCL6, GATA3, STAT5B, STAT3, HLA-DQB1, KIR2DL3, IL17A, KIR3DL3, MS4A4A, CD86, CCR8, VSIG4, CCR7, CD19, CCL2, KIR3DL2, CTLA4, KIR3DL1, IL10, CD2, IL21, HLA-DPA1, GZMB, STAT4, CD8A, STAT6, CD8B, HLA-DRA, LAG3, KIR2DS4, CD3D, KIR2DL4, CD68, CD3E, CD79A, FOXP3, STAT5A, CD163, HLA-DPB1, IL13, STAT1, KIR2DL1, IRF5
Column: ott-14-125.nxml--Gene_Markers
Caption: immunosuppressive factors, especially the dendritic cells, M2 macrophages, monocytes, and T cell exhaustion markers (**Table 4**)  Correlation Analysis Between LAYN and Relate Genes and Markers of Immune Cells Based on TCGA DatabaseCD8ACD8BCD3DCD3ECD2CD19CD79ACD86CD115 (CSF1R)CCL2CD68IL10INOS (NOS2)IRF5COX2(PTGS2)CD163VSIG4MS4A4ACD66b (CEACAM8)CD11b (ITGAM)CCR7KIR2DL1KIR2DL3KIR2DL4KIR3DL1KIR3DL2KIR3DL3KIR2DS4HLA-DPB1HLA-DQB1HLA-DRAHLA-DPA1BDCA-1(CD1C)BDCA-4(NRP1)CD11c (ITGAX)T-bet (TBX21)STAT4STAT1IFN-g (IFNG)TNF-a (TNF)GATA3STAT6STAT5AIL13BCL6IL21STAT3IL17AFOXP3CCR8STAT5BTGFb (TGFB1)PD-1 (PDCD1)CTLA4LAG3TIM-3 (HAVCR2)GZMB

Paper: PMC7802790
